Paper: PMC11182420
Gene lists read by software from the paper's tables and supplementary files (Rummagene). Names were converted to human gene symbols, whatever the organism studied; row order is not kept.

Column: RA-014-D4RA02131B-s001.pdf-12-node2
Genes (5): CASP3, CYCS, BAX, BCL2, TP53
